Paper: PMC9287730
Source: Rummagene, which extracts columns of genes from supplementary tables. Genes are given as human symbols even where the study used another organism, and not in the table's order.

Column: main.nxml--Primer
Caption: binding protein” and HSPA8 was selected from the list of the top qualified proteins (**Table 3**)  Mass spectrometry resultsHSPA8MYH9TUBB4BVIMRPS4X
Genes (13): FLT1, PECAM1, IL1B, ELN, DLL3, GAPDH, TCAP, HSPA8, MMP12, CAT, MAP2K6, CDKN2A, VWA5A

Column: main.nxml--Protein
Caption: binding protein” and HSPA8 was selected from the list of the top qualified proteins (**Table 3**)  Mass spectrometry resultsHSPA8MYH9TUBB4BVIMRPS4X
Genes (5): HSPA8, RPS4X, TUBB4B, VIM, MYH9
